Paper: PMC9841284
Gene lists read by software from the paper's tables and supplementary files (Rummagene). Names were converted to human gene symbols, whatever the organism studied; row order is not kept.

Column: mmc2.xlsx-Sheet1-Unnamed_1
Genes (269): ABCA1 ABCC9 ACAT2 ADIPOQ AFAP1L1 AFAP1L2 AGTR1 AKAP6 ALDH1A3 ANGPTL1 ANPEP APELA ATF3 ATP6V0D2 ATP6V1C2 B4GALNT3 BAAT BCL2A1 BCL2L14 BDKRB2 BMP7 BPGM C1QTNF6 C1QTNF8 C3AR1 CA12 CA13 CA2 CA4 CALHM6 CCL21 CCL4 CCN4 CD109 CD83 CDH11 CDH2 CDH5 CHGA CKB CLMN CNRIP1 COL6A1 COL6A2 COL8A1 COLEC10 COLEC12 CPE CPZ CREB3L1 CSTB CTHRC1 CTSK CX3CL1 CYGB CYP51A1 CYSLTR2 DES DGKI DHCR24 DHCR7 DIXDC1 DLL1 DLX3 DLX5 DMP1 DNASE1L3 DRAM1 DTNA DUSP14 DUSP4 DUSP5 EDIL3 EGFLAM ELMO3 ELOF1 EPB41L5 EPHA2 EPHA3 ETV7 FAP FDFT1 FDPS FGF18 FGF23 FGFR1 FGFR2 FHL5 FKBP5 FLT1 FNDC1 FOXO6 FOXS1 GALNT16 GASK1B GBE1 GEM GJA1 GM2A GPC3 GPR68 GPX7 GREB1L GRK5 HBE1 HHATL HMGCS1 HOMER1 HPS6 HSD17B7 ID1 ID4 IFITM5 IGDCC4 IGFBP4 IGFBP5 IL13RA2 IL2RA IL6ST INSIG1 ISLR2 JUND KAZALD1 KAZN KCNE3 KLHL10 KLHL14 LAMA4 LAT2 LGALS3 LIFR LIMA1 LINGO1 LIPA LIPC LIPG LOXL4 LRP4 LSAMP LSS LY96 MAMDC2 MARCKSL1 MASP1 MCAM MEPE MITD1 MME MMP10 MMP13 MOV10 MOXD1 MRAP2 MSMO1 MSX1 MT3 MYO1E NAAA NEGR1 NFASC NFATC1 NIBAN2 NMI NSDHL NT5C3B NTRK3 NYAP2 OLFM1 P2RX2 P2RY14 P2RY6 PACSIN1 PATL2 PCOLCE2 PDCD1LG2 PDIA2 PEA15 PGGT1B PGR PHACTR3 PHF11 PHLDA1 PIK3R1 PKD2 PKIG PKP2 PLCH1 PLCXD1 PLEKHN1 PLPPR1 PRRX1 PTGES PTH2R PTN PTPRK RASGEF1C RCAN1 RERG RGS1 RGS4 RGS5 RHCE RHOBTB1 RHOC RHOU RRAD S100A4 S1PR3 SAMD11 SASH1 SATB2 SDC1 SEMA3D SEMA5A SEPTIN10 SERPINF1 SGMS2 SH3GL2 SHTN1 SLC13A5 SLC18A1 SLC22A4 SLC32A1 SLC39A13 SLC9B2 SMOC1 SNX10 SP7 SPIC SPIRE2 SPON2 SQLE SRD5A2 SRPX ST18 ST8SIA6 STOML1 SUSD4 SYT2 TAGLN TBX20 TCIRG1 TGFB3 TGM2 TGM4 THBS2 TIMP4 TLCD1 TLR3 TMEM132B TMEM47 TMEM72 TMSB15B TNC TNFAIP2 TNFRSF11A TNFRSF11B TOR3A TPD52L1 TRIM25 TTC9 TTR VASN VIT VLDLR WDFY2 WIF1 ZNF385B ZP1

Column: mmc1.docx-1-Gene_name; mmc1.docx-5-Gene_name
Genes (9): BMP7 CA2 CTSK LIPA MEPE TCIRG1 TIMP4 TRIM25 ZP1
